Paper: PMC8866717
Source: Rummagene, which extracts columns of genes from supplementary tables. Genes are given as human symbols even where the study used another organism, and not in the table's order.

Column: mmc1.docx-0-Gene
Genes (5): GCLC, GCLM, HMOX1, NQO1, SOD1
